Paper: PMC7886415
Source: Rummagene, which extracts columns of genes from supplementary tables. Genes are given as human symbols even where the study used another organism, and not in the table's order.

Column: medi-100-e24471.nxml--Gene_symbol
Caption: The top **1**  The detailed information of hub genesSKP2ASPMTOP2ASMC2CDC25CSOCS3DTLECT2CENPNPARPBP
Genes (10): SMC2, TOP2A, SOCS3, PARPBP, ASPM, SKP2, CENPN, CDC25C, DTL, ECT2
